Source: Rummagene, which extracts columns of genes from supplementary tables. Genes are given as human symbols even where the study used another organism, and not in the table's order.

Genes (20): MLH3, AXIN2, SOX2, FGF3, SPOP, HNF1A, NBN, FGFR3, MYL1, CYLD, AXIN1, CCND1, ASXL1, LRP1B, TP53, NSD1, EGFR, FGF4, BRCA1, TERT
Column: 41598_2026_68381_MOESM1_ESM.docx-0-Gene

Paper: PMC13736499
